Paper: PMC8982671
Source: Rummagene, which extracts columns of genes from supplementary tables. Genes are given as human symbols even where the study used another organism, and not in the table's order.

Column: fphar-13-844199.nxml--Expression_target
Caption: 0.05, FDR. E2F4, MTOR, E2F1, and BRCA were among the LN18-specific central regulator genes (**Table 5**)  Subnetwork enrichment analysis on gene dataset of p < 0.05, FDRMYCAKT1TGFB1HIF1AEGR1JUNNFE2L2KLF4MAP2K1FGF2ATF4PARP1FOXM1EIF2AK3NFYAEDN1ATF3VEGFAE2F4MTORE2F1BRCA1SRSF3HSP90AA1CUL4AVCPCAPN2CDC20CUL1EGFRDDIT3NRG1SOD1SREBF1
Genes (34): ATF3 E2F1 JUN FOXM1 MYC TGFB1 VEGFA HIF1A HSP90AA1 DDIT3 AKT1 VCP CUL4A SOD1 NRG1 CDC20 EIF2AK3 EDN1 E2F4 SREBF1 NFYA SRSF3 PARP1 CUL1 MAP2K1 KLF4 ATF4 NFE2L2 BRCA1 EGR1 CAPN2 EGFR MTOR FGF2
